Gene lists read by software from the paper's tables and supplementary files (Rummagene). Names were converted to human gene symbols, whatever the organism studied; row order is not kept.

Genes (240): CD44 IFNG EIF2S1 HSPB1 CS MTDH MAP3K5 SLC2A8 SLC3A2 ATG3 CHAC1 ATP6V1G2 RIPK1 PANX1 HERPUD1 SELENOS EIF2AK4 SLC2A3 PCK2 ATG16L1 SIRT1 IDH1 ZEB1 NFE2L2 PRDX1 ZFP36 ENPP2 NF2 SOCS1 GDF15 PLIN2 MTOR SESN2 SETD1B DNAJB6 CYBB PHKG2 SRXN1 VEGFA RGS4 DRD5 ZNF419 DPP4 MAPK14 TFRC ALOXE3 NOX4 NGB TNFAIP3 YY1AP1 CARS1 LPIN1 CHMP6 SLC2A1 HSPA5 SLC1A5 DUOX2 IREB2 PEBP1 GOT1 ACVR1B IL6 TRIB3 EGLN2 TLR4 MAFG AGPAT3 SCP2 BMAL1 GLS2 EMC2 MUC1 KEAP1 XBP1 ATG7 NNMT PRKAA1 STMN1 STAT3 ANO6 BRD4 SQSTM1 TFAP2C MAPK1 PRDX6 GABARAPL2 HIC1 DDIT4 TXNRD1 EGFR DDIT3 ATF3 OXSR1 GCH1 DRD4 HNF4A FTH1 HMGB1 CXCL2 IL33 HSF1 FLT3 HRAS FH FTL KLHL24 G6PD HSD17B11 MYB ATG4D HBA1 JDP2 ULK1 TP63 PLIN4 TSC22D3 BAP1 TMBIM4 NOX5 ABCC1 TFR2 BACH1 CEBPG HAMP YWHAE SLC38A1 NRAS OTUB1 MAPK8 ATF4 PML SLC7A11 SLC2A14 DUOX1 ASNS RPL8 SLC7A5 ALB ALOX12 ARRDC3 BNIP3 CISD2 DUSP1 VLDLR FANCD2 FBXW7 ISCU ACSF2 RB1 TGFBR1 CDKN1A SP1 TXNIP ULK2 NCF2 NOX1 WIPI1 SRC EPAS1 KRAS SAT1 PSAT1 LURAP1L BECN1 LONP1 LAMP2 MIOX MAPK9 NOS2 MT1G SLC2A12 SCD HAVCR1 ELAVL1 WIPI2 CDO1 NOX3 ALOX15 LPCAT3 CDKN2A ATM CISD1 BID HILPDA NFS1 ATP5MC3 AKR1C1 AKR1C3 PROM2 RRM2 AURKA RELA CAPG VDAC2 ATG13 JUN ATG5 ALOX15B CAV1 HIF1A PGD ACO1 ACSL3 GPX2 PIK3CA ACSL4 AIFM2 UBC GABARAPL1 MAPK3 HELLS HMOX1 CA9 GPX4 TUBE1 TP53 ZFP69B PTGS2 FADS2 MT3 ALOX5 AKR1C2 MAP1LC3A ALOX12B ANGPTL7 PRKAA2 SLC1A4 SLC40A1 CBS GCLC STEAP3 TF SNX4 NCOA4 GPT2 FTMT GABPB1 SLC2A6 NQO1 CHMP5
Column: aging-13-203599-s002.xlsx-Sheet1-Supplementary_Table_1_The_list_of_259_ferroptosis-related_genes
Caption: 1. A total of 259 ferroptosis-related genes (frGenes) were downloaded from the FerrDb website (**Supplementary Table 1**)

Genes (139): DPP4 ALOX15 PIK3CA GABARAPL2 TLR4 EMC2 ACVR1B BACH1 TP63 ATG3 ATM NFE2L2 CDO1 SNX4 ALOX5 EGFR NOX4 ATG16L1 ATG13 AKR1C1 AKR1C2 CYBB GLS2 BAP1 MIOX FBXW7 EPAS1 FLT3 PRKAA1 HSF1 ATF3 ATF4 MAPK1 RB1 ATP5MC3 ALOX15B DNAJB6 MYB FANCD2 IREB2 TGFBR1 SRC TFR2 VDAC2 MTOR CDKN2A CS FADS2 SLC1A5 NCOA4 WIPI1 ENPP2 GCLC IFNG CISD1 MT1G HRAS DUOX2 CISD2 IDH1 RPL8 KRAS SOCS1 ELAVL1 STAT3 TFRC MAPK14 NQO1 BECN1 MTDH DUOX1 TP53 SAT1 NFS1 ATG4D PANX1 ATG7 G6PD CDKN1A SLC3A2 ULK1 ATG5 ABCC1 MAPK9 NOX1 GPX4 ALOX12 ACSL4 MAPK8 CHAC1 PGD AKR1C3 FTMT NOX5 HMOX1 FTH1 SIRT1 SLC38A1 ZEB1 BID TF HSPA5 MAPK3 ANO6 ACO1 SLC40A1 HELLS TNFAIP3 CARS1 FH WIPI2 ALOX12B HMGB1 HILPDA LONP1 NRAS PEBP1 HSPB1 ACSF2 LPCAT3 SLC7A11 EGLN2 SCD SQSTM1 GOT1 HIF1A YY1AP1 GABARAPL1 MUC1 ULK2 PML MAP1LC3A SCP2 ALOXE3 PHKG2 NOX3 PRKAA2 KEAP1 LPIN1
Column: aging-13-203599-s009.xlsx-Sheet1-Supplementary_Table_8_The_list_of_differently_expressed_ferroptosis-related_genes
Caption: We identified 142 DEfrgenes in COAD tissues (**Supplementary Table 8**)

Paper: PMC8544324
